Paper: PMC11497673
Gene lists read by software from the paper's tables and supplementary files (Rummagene). Names were converted to human gene symbols, whatever the organism studied; row order is not kept.

Column: ALZ-20-6486-s002.xlsx-sTable_4-Unnamed_3; ALZ-20-6486-s002.xlsx-sTable_12-Unnamed_3; ALZ-20-6486-s002.xlsx-sTable_13-Unnamed_3; ALZ-20-6486-s002.xlsx-sTable_15-Unnamed_3; ALZ-20-6486-s002.xlsx-sTable_16-Unnamed_3; and 7 more
Genes (5): ALDOC, EFEMP1, TNFRSF10D, CXCL12, NPTX2

Column: ALZ-20-6486-s002.xlsx-sTable_31-sTable_31_Downstream_molecules_of_plasma_proteins
Genes (52): CCR10, ANAPC11, CYP3A5, DMPK, E4F1, PPEF1, HIPK3, BMP1, EFEMP1, POLR3C, NLGN3, ZNF324, PROP1, RERE, RARRES2, RYR3, ZNF646, KCNJ3, ZNF460, CYP2C18, XCL2, CCL25, CXCL12, CYP2A6, C8G, ANXA3, GLI4, CXCL17, RGS18, ZNF408, ACKR4, CYP2D6, ZNF136, BMP6, ZNF444, ZNF628, MYDGF, CD3G, PPEF2, ESM1, MSRB3, MMP11, ZNF696, PPP2R5B, CXCR6, ZNF398, POLR3G, TXK, ZNF778, PF4V1, ZNF358, ZSCAN21
